Paper: PMC4851356
Gene lists read by software from the paper's tables and supplementary files (Rummagene). Names were converted to human gene symbols, whatever the organism studied; row order is not kept.

Column: pone.0154096.s004.xls-Table_A-KO_name
Caption: focal adhesion (371), MAPK signaling pathway (339), and cAMP signaling pathway (332) (Fig 5; **S4 File**)  Unigenes of H. erectus and H. mohnikei mapped to the KEGG pathway database.The file contains 6,403 unigenes for H. erectus (Table A in S4 File) and 6,601 unigenes for H. mohnikei (Table B in S4 File) mapped to the KEGG pathway database.(XLS)  Click here for additional data file
Genes (1770): EDN3 CHST2 NAGPA CEL ELOVL4 ACY1 SORT1 HIBCH NDUFA11 NKX2-2 G6PC1 TYK2 TLR5 CFI AASS MMP16 PTAFR FOXO4 CSF3R MMP9 TG FGB CYP27B1 DCK C8A PEX14 SGCD CHRND CREB3 HSPB1 CHRNA4 ADRB2 TICAM1 OXTR DOCK4 HYOU1 SOD1 RAD52 NUDT19 UAP1 DHCR7 GPC4 PROS1 EHD2 SP1 HBEGF TF BLVRB SRP68 DHCR24 CREM MCL1 ASAH1 GZMB GALNS LAMC3 ESAM CCKAR FOXO3 ROBO1 LMBRD1 TNFRSF25 CACNG8 RASGRP1 ROCK2 KCNJ4 RAB1A HSD3B7 MIOX IL6R PMCH HSD11B2 ITGB2 FDFT1 VDAC3 NDUFA7 RFC1 MBTPS1 APOE IL11RA ACAD8 COLEC12 PRDX6 TRPV1 POLD3 GNA11 INPP1 NPY2R COXFA4 COX6B1 SFRP2 PIGB LAMB1 CHRNA2 EIF4E GRIN3B STAT4 QDPR HMGB1 GLRA2 JUN B3GAT3 GNB1 ENPP6 GIT2 NUP85 MLH1 NTNG2 DRD1 PDPK1 SRP72 GNPAT FOXO1 SLC16A3 PAK4 RGS2 DCTPP1 M6PR FOSB DDB1 ITGB1 EDN2 CCK PAN3 DOCK1 HDAC7 HS2ST1 SLC37A4 MMACHC GUCY2C RAMP1 SELP AK9 PRKDC PIGT AQP1 DEGS1 CASK PAIP1 DOK1 PHF5A DCXR KCNK2 AP1B1 SIKE1 NTN1 SLC26A6 MTHFD1L ACAA2 NF1 EDN1 STX1A IRAK3 POLE ALG1 CHST15 WEE1 GNB3 VKORC1 CALD1 PIGU CAPN1 COX11 CSNK1E AQR APC GZMA ROBO3 BET1 CD38 ATF6 CTSD TPM1 B3GNT7 DGUOK DDC TRIM71 CACNA1G ARSA UBE2Z RHEB PECR SNAP25 CHMP2A ALDH9A1 NDUFS3 IL1R2 GPHN CHST6 PDE4A ADRA2A H6PD UBE2O VDAC2 HAAO CLCN2 MED30 PRPF31 DCTN1 LSM4 MPG LHPP CAV3 GLI1 SMARCAD1 ECHDC1 JUNB CCNB1 PLCG2 PTMA CHEK2 NDUFV2 EFTUD2 CGN IL12RB2 RAB3A RALA NDUFB9 DRD5 ASIP EDEM2 CEBPB DPYD ADCY9 STAT1 SSR4 KLF4 ENPP2 NSF EIF2B3 KNG1 HPSE CTSO PTGER4 PRKCE MTOR AFF1 CH25H CTH TAF9 RACK1 CASP1 MBOAT7 WASF3 CRHR1 MIF HSD17B1 STK36 HCN2 TPM3 NECTIN2 GRIN3A NUP188 LSM6 PHOSPHO1 MYD88 TFDP1 NUMBL EIF2B4 EIF4G1 BMP6 CACNA1F ASH1L RAB27B LPGAT1 MTHFD1 CD59 SIAH1 MDH2 CYP24A1 TFAP4 PRDX5 ARHGEF26 CARD11 INPP4A CAMKK2 SEPSECS CDK7 PTH1R NUP153 GRM4 DNAJB12 TRAF2 REL NECTIN1 TBKBP1 TGFB1 ZYX ANGPT2 EHD3 UTP18 CHEK1 POLR1F ANPEP ARPC2 PDE6C CSTF1 ECSIT RRM1 GALR1 KISS1R PSMF1 MCM2 ACOD1 ADPGK CACNA1E PSD PKN1 GJD2 ACP5 RYR1 OXCT1 NDUFB5 CHRNG NDUFAB1 NPY4R EGR3 CCL20 COQ2 FOS CES2 LSM1 RAB3D UTS2R SCLY ST8SIA1 FABP2 F10 RSAD2 MED1 PLK1 GBA2 GYS1 BRCA1 JUP F8 SLC6A1 GNPTAB MEF2C RRBP1 EEF1G KCNJ5 GRIA2 NAMPT FGG PTDSS2 FDPS EMD ITGA11 CHRM5 SCN5A GPR37 KCND2 NMUR1 NAE1 KSR1 ITGA6 BNIP1 GNAQ KL FN1 BHMT GNG13 ATF1 CHRM4 IL7R MUC2 GATA4 JAK2 NDUFA1 LAMB2 EIF2S3 GAB1 MYB CHPF2 SPINT1 CDH1 LYN DOCK2 MEF2D LAMC1 SARDH BAG1 NPY CYBRD1 KPNA2 PRKCD HTR7 PIKFYVE SRP14 MYL11 FHIT PGM2L1 EIF2AK2 LSM2 CACNB1 ITGAM VTN FAAH UBE4A DCN MCOLN1 PSMB7 HIP1 MYL9 FTH1 ZFHX3 PAK2 TLR3 ABCB6 DRD2 GNAS MAPK8 COX15 CFL1 ARHGAP10 SGSH ACACA SOX17 RNGTT PAPSS1 SPHK1 SQSTM1 FYN NR1D1 PKIA RASA3 INS RIPK2 PDE5A CDO1 FANCC ADRA2B PRODH FANCF PEX11A NAGLU LIX1L DDO AVPR2 GAMT CMPK2 VWF PEX13 HERC1 FZD6 C1R WAS FGFR4 MAGI3 PDSS2 EIF4EBP1 ACADVL FRMD6 RDH5 EIF3G GNGT1 CCNT1 NQO1 ELOVL1 RYR2 CORO1A SEMA3F RDH12 AXIN1 ABL2 POLD1 HOGA1 GRIN2C GRB2 ANGPT1 DNAJA3 CHST3 RGL2 KCNJ11 GHRH CACNA2D1 E2F3 CYCS NDUFA8 VAMP4 SPRY1 PUF60 ETV4 EIF2S2 CD44 HS6ST3 HS3ST1 NTNG1 STIM1 RAB13 MAD2L2 KPNB1 SLC7A7 AKT1 U2AF2 ARPC5 MBD4 NODAL DNAJB2 NGFR MEF2A CHST14 GALC KMT2E STX16 PRKCH CNTNAP1 ABL1 RAB9B TRAF6 PSME4 HNRNPK PSMB2 CAMK2B UBE3B DNAJB1 PRKCQ ARHGEF11 PIGW ABCG4 PLA2G15 SKIL TRPC6 PIGK HNMT RAC1 ABI2 ABCC3 ATG16L1 LRRK2 ABCA5 TAS1R3 AURKA ENTPD2 SUFU ABCC4 PEX16 MMUT PXN CDH5 STMN1 GEMIN8 F5 CIITA CDK5R1 KMT2A LNPEP SCRIB CNGA2 VAMP3 DNAJA2 B3GLCT PMVK KCNJ9 SLU7 CSK TAT DVL1 CHRNA5 FBXL3 B3GALT1 TGFBR2 SLIT3 EGR2 SRP19 FOSL2 SUOX SSTR2 KIF23 JUND CACNG2 FMN2 ARAP2 CRYL1 TRAM1 NUDT9 VIP NMBR OPRD1 AMPH CEBPA STAM BAAT COX5A ORC1 THBS1 SRPRA FTCD DNAL1 CHRNA3 CACNB2 ROBO2 IGF2R ALG6 NRCAM DCC GBGT1 HS3ST2 ADRB1 EZH2 ABCB10 ADCY6 EIF2AK4 KCNQ1 BMF GRIK3 KCNMA1 TAF6 ALDH5A1 IHH GM2A ORC4 PCNA DHDH CHST7 ABLIM1 AAAS ACTC1 CHST12 SOX9 EIF3A PTGES3 SMC1A PHYH BTK EIF3J IRF8 TGFB2 CTSL NEDD4L SETMAR SGCA BCL6 CHRNB3 YKT6 FANCG FGF2 ATRIP BCL2 XPNPEP2 ADCY3 EEF2 CAMK1 AGTR1 DET1 RHOG PPP2R3A PDE6B STAT6 TOMM40 DSG2 EPO DNAI2 PIGR PNN GOT2 IMP3 B3GALT2 MTNR1B ATG5 SLIT1 CHRM3 ABCA4 NPC2 SMAD1 IRS1 DCP1A CNTN1 KCNQ2 SGO1 GART SRD5A1 MED17 CLEC4E PGF SLK RELB HPSE2 ATR DIAPH1 PIGO MPV17L NRG3 SHC1 PHKG1 NDUFB2 ALG14 RET GPC1 PAK6 ADO XYLT2 GPCPD1 HS6ST2 RALBP1 TRADD ZIC3 EDNRA NANP MLYCD GPX4 APAF1 NFYB NTN4 MGAT5 GNB4 IGFBP3 VCAM1 PRPF38A IRS2 IL5RA APOB CYP46A1 CD200 SRSF7 JAM3 CASP3 COX7A1 ITPR2 ELOVL5 SRC DIO1 CLNS1A TACR2 ABHD6 BAD SFRP1 RAB11B BRAF COX5B ASMT STIM2 CNDP1 PCF11 IRF1 FUCA1 EIF3B STX11 AGT MCM6 CUL3 NFASC SOCS5 FRS2 PSMA1 ARSG LCK IL1RAP EOGT SOX2 BMS1 CTSA ACP6 EIF2S1 BACE1 GHRHR ADORA1 AP4B1 CACNA1A TBX3 LRAT MAPKAPK3 RAMP3 RAPGEF5 ARHGAP35 DCP2 CCNA2 EIF3I SDC4 CREB1 AGXT DNM1L TAF4 IL1R1 SSTR5 EIF3C ACOX1 NFKBIE LAMTOR5 LIPA CCL25 RIN1 GBF1 NEU1 GGH RGS14 SGCG CAV2 AIRE HSPA4 MPZ SNCAIP PGAM5 IGF1 IL21R HSPG2 VPS4A FANCM PSMA5 FUT9 MOGS CHRNE GGCT KCNK10 SSR1 TPCN2 F9 WNT3 FGD1 COQ6 NOP56 EPHX1 FST MEP1B ALG2 ITGA1 PLK4 FOLR1 CD68 RDH8 ADCY2 LYPLA2 ID2 FAHD1 POLE4 SEC61A1 PRDX1 XRCC4 AP2S1 PIAS2 ITGAV DCP1B POMC COQ3 FGFR3 ABCB7 CKS1B BTD HSD17B3 AGRP UMPS VAPA NRF1 PDGFRB GNG3 TP73 GSK3B WNT4 P2RX5 PHAX ADRA2C NDUFB11 IGF1R RPP25 VIPR1 RPE65 SPI1 THOC5 LSM3 TGM2 NDUFA13 HES5 MMP14 ITGAX ARF1 ZAP70 SGCB NPB SELENOI CLCNKB TIMP3 CASP9 LMNA APEX1 ID3 FABP7 PBX3 TRRAP MSN HERC4 GRID1 MAPK7 HGF POLI WNT6 RASGRF2 VAV1 HTT CAPN2 ELOB MOS DNAJC3 DPP4 ACHE FUT8 AP2M1 TGFB3 ASAH2 COX10 CRYAB CASP6 CANT1 ALG8 TRAF3 CA2 DERL1 ST3GAL5 GGPS1 RASAL2 ATP2A2 AVPR1A SLC6A4 ATP1B1 SNRPA TPO B2M CRB3 DGAT1 TAF2 BMP8B AGRN NOG ITGB3 GLCE TAF13 EGR1 CCR9 NDUFS4 SGPP1 NF2 STAT5B SLC17A5 MECOM P2RY6 LEPR RCL1 PSMB1 MGAT1 CACNA1I TRPM2 IDS PEX3 PEX1 POLH ST3GAL1 SYF2 DNASE2 E2F1 BAMBI RB1 DCTN2 LAMB3 SLC16A2 AMOT NDUFC2 CDH4 PRLR LEMD3 RALGDS POMGNT1 NDUFA2 MASP1 NUP37 IL13RA1 FANCE CCL4 ALG13 NDUFS8 MED27 PTGES PLA1A GABRP ST3GAL4 HADHB GRIN2B PDE6H PON1 EREG SEMA3B POLA2 XPC GNG12 SLIT2 C1QBP UBE2Q1 LLGL1 CDK6 RAP1A COX6A1 WASF2 RAN IQGAP1 DSP AGAP2 CNTFR AANAT FZD2 KCNK5 CTNND1 CDK4 CDK2 ADORA2B TRHR SMAD5 DMD DIAPH2 E2F2 TRH DSC2 TGFA CRH HES1 P2RY14 CACNG7 AP4S1 PSMB3 KCNJ12 CPA1 GIT1 MUTYH GHR ABCB1 SSTR3 PRDM4 NDUFB10 U2SURP NDST4 RBL1 CCN2 TEC ENPEP ILK NDUFV1 HGSNAT PIGV WNT1 LCT STAT3 UTP6 KCNJ13 TAPBP URM1 CYP51A1 SMO HPN ALDH7A1 ABCC2 STS DMBT1 PTPN11 TAF12 PSMA2 ALG3 GRIN1 ORC5 REST ETHE1 DNMBP CFB HTR2A HLF MYLK DIS3L NDUFB8 PTPN5 PSMA4 HNRNPM CFH PIGS POLK PPIE XBP1 TTN WT1 CACNA2D3 FGFR1 PBX1 CCNE1 AP1G1 NDUFS2 RAB7A MPO CISH GCLM CACNB3 PER1 CNGB3 TIAM1 SHANK2 GNA13 PIGG OGT GRIA1 NMD3 P2RX1 OTX1 TAF8 STX6 SMG1 CNTN2 ST3GAL2 DPAGT1 RASGRP3 MINPP1 ABCG2 IL2RG ARNT YWHAE CEBPG CHSY1 PIP5KL1 CHRNB2 ITPR1 BMPR2 STX4 RELN FUT4 MPV17 FADD OCLN CBL VDAC1 EPOR LCAT CD2AP ITGA8 LTB4R DNAJC5 RHOA KCNJ10 RASGRP2 IPMK PCLO THOC3 B4GALT5 PDE6D TRPV6 GNRH1 PRCP RNPS1 DNMT3A CACNA2D2 SLC45A3 UTP15 KCNJ1 ELK1 NECTIN4 CYP1A1 MLST8 BPGM PIGY IL2RB GCGR ELOC LDB1 TAF5 ACVR2B ITGA9 PPP1R3A PSTK PSENEN VPS45 KLF2 GLA HOMER1 DSE BDNF PCYT2 SEC24B ARSB IFNAR2 NDUFB4 UST CPS1 SEC13 PARK7 EI24 PAX6 IL20RB GRIK5 PDXP H2BC21 FAT4 ITGA3 MT-CO1 NOS1 RYR3 PTGES2 PHYKPL LIMK1 SRPK1 MTHFD2 KCNQ5 KLC1 SPRY2 HLCS WNT11 CSNK2B GAL SDC2 HADH MYC HSPBP1 NHLRC1 CANX CFD PTEN GRIA4 IRAK1 PTGER1 ITGB6 CASP8 EIF3D HRH1 CXCL12 CD2 CCNG1 ARAP1 NDUFA9 CRHR2 CEPT1 NSD1 AFMID NOP58 NTF4 P2RY12 KCNQ3 LCP2 KCNJ3 CTNNB1 POLE3 VIM PAX5 PDHX CYP1B1 CHAT CACNG4 C3 LUM CROT PLN KMT2C EPS15 GOT1 PSMA6 GNMT NDUFA10 NLRX1 SHH TACR1 A2M GNG5 TGS1 EIF6 ZMPSTE24 NRP1 FZD3 ITGA5 SST ALK DNM1 RIOK2 COX7B CDC42 COQ7 GNG10 IL11 GEMIN5 NPFFR2 LAMA4 NPC1L1 NDUFA12 SNCA MGAT3 UBE2F GPC3 BAG4 VTI1B SAP18 NEUROD1 CTSB RDH10 PROM1 PTGER3 DAB2 LPL PLK2 TCN2 AKR1D1 ORC3 ADRA1B IL12A ST3GAL3 ST8SIA5 GNB5 BAIAP3 DAG1 ITGA2 IL4I1 NRG2 HHIP PDGFA MC4R GPS2 NDUFS1 MSH2 APOA4 GAA PSMA7 CNDP2 GLI2 JMJD1C RIF1 APP C1GALT1 MRE11 RDX MARCKS MAP9 PSMB6 DLG1 ABCC1 PAK1 NMNAT1 FLNA DHRS3 SFRP5 TMSB4X RASAL1 PHLPP1 MRAS CACNA2D4 SV2A RAMP2 MSH3 VCL TBC1D1 POLE2 ABCC5 DAPK1 BMP7 MALT1 PPP1R1A CHRNA7 ORAI1 LHX5 FLI1 EHD1 SCN1B POP1 PDGFRA CNTNAP2 RND1 ACSF3 HIF1A B4GALT3 MSH6 B3GALT6 CACNA1H NDUFS5 RNASEH2C NCK1 ENPP4 CCND2 SLC16A10 HDAC8 AGL P2RX7 GNS NEIL3 NLK ARF6 ITGB5 B4GALT2 TLR1 TP53INP1 HBS1L CDC25B TOP3A RASGRF1 ZDHHC14 TSC1 PRPH BTC ADCY1 SRSF2 RAB5B PPIF SETDB2 EEF1A1 CACNA1C CYP3A4 CNOT10 MCAT ENPP7 EIF2B5 DLX5 TANK EIF2AK1 USP1 BID SMS CXCL9 EEA1 PDE7A SOD2 KMT5A ALG10 FPGS NFKBIA PIPOX SSR2 PIAS1 AGXT2 AKR7A2 B4GALNT4 EXTL3 PLAT DNAL4 NCAM1 RAB2A PIM1 ABCA1 PCGF3 ITGA4 PTPRN NEO1 NDUFV3 OPRK1 B3GNT3 HCK KCNQ4 CHST8 NDUFA5 RAB5C L1CAM RXFP1 EDNRB HMGCR ARHGAP5 CD36 PTPRM KPNA1 OPRL1 PTCH1 CCR4 PAICS FBXO4 DPM2 ANAPC5 SRF CACNA1D RILP SNRNP27 THOC1 EXT1 OS9 RAB14 SHISA5 GCK USE1 MGAT2 TSPO DGAT2 VIPR2 RRM2 GRIK1 C6 KRIT1 TSC2 TOB1 DIO3 MDH1 AZI2 ECHS1 PLAAT3 HERC2 AVP MLX ERN1 MYO10 SLC1A5 GADD45A GRIN2D EDEM3 CLTC IRF3 PDK1 ELOVL6 KLF3 CHRNA9 TYRP1 CHST1 CHST10 PPIL1 STRADB TRPM4 BLNK GAS1 BNIP3 DBH EIF2B2 ABCB11 EIF4EBP3 SEC63 DNMT3B CNGA3 COX6C VHL SLC35A2 HDAC10 HRH2 KSR2 BAX ATP2A1 DECR2 HCN4 GLRA1 FBXW8 PLOD2 GUCA1A SIX4 LRP2 BRAP EIF5B GNAL CHRNA1 TNNC1 NNT IRF5 CALR AGFG1 TUBB GLRA3 GNAZ GTPBP4 CHST11 HCRTR2 TNNT2 CALCRL ARAP3 SCN4B NUDT16 COX7C LYPLA1 EHD4 GAL3ST1 FJX1 ASPNAT XRCC1 CFP NRG1 EHHADH DHRS4 GNA12 FANCA MGAT4C EIF3F FPGT CNGB1 TCF7L1 SHPK VAMP2 GRIK2 AXIN2 MITF CNR1 HACL1 PTTG1 SOST MMP2 SNAP29 INSR FCSK DMGDH P2RX3 PRKD1 WASF1 EDEM1 HPGD WFS1 CALCR CXXC4 NPAS2 NUDT2 CDC37 ACP1 SIN3A IRAK4 TPM4 NDUFC1 RABEP1 GLI3 HSD17B4 SEC62 SPCS1 PARD3 BIRC5 ITGA7 NDUFB6 U2AF1 EDC4 PDGFB OPRM1 HSD17B8 CHPF CHRNA10 SHC4 PKP2 IMP4 LGMN PITX2 CASP7 POLN NFKB2 HRH3 ALS2 B4GALT7 GPAA1 CACNB4 STIP1 ADM KITLG NDST1 NPC1 CACNA1B MCHR1 HADHA GRHPR GRIN2A APLNR NOB1 PCYT1A MAX NECTIN3 WBP1 ELOVL7 ISL1 GLRB TFG B3GAT1 SMAD4 RAC2 VAMP8 ALCAM ITPR3 NDUFS7 NDUFS6 CSNK1D ITPK1 PIGF EIF3H GEMIN4 CPT2 CTSK ADGRB1 GNA14 MTNR1A GNRHR CHRD HTR4 STX18 PRCC TACR3 CTSS HSD17B7 MME NFYC SSR3 TIGAR RNMT GRIK4 TBK1 LPP TAC1 WNT16 ABCA12 RGS9 CTSC RALB F13A1 UFD1 NFKB1 P2RY1 IL10RB TRIP12 ROCK1 MGLL BUB3 KCNN2 FABP3 EIF5 FANCB RAD51 IL15 WWC1 MAGOH FAAP24 CAV1 PEX10 SLC52A3 SULT2B1 KCNN3 EZR SGK1 TAF3 GPD1 RANGAP1 FCER1G TH UXS1 RNASEH2A NDUFA3 PMS2 LEF1 PSMB5 MED13 KCNB1 ID1 CXCR4 AP2B1 DCTN4 RAD50 RASSF1 THOC7 CST3 RAB23 ABCC10 PEMT COPA RFXAP DNA2 PDCD4 C8B GRM1 FANCD2 REV1 SGPP2 SMC4 KCNJ8 CHERP LMO2 PLAU GSN VEGFA GRIA3 CALCA DAXX GABRD CFTR RGS3 MGAT5B RAD54B EEF1D ELN MED12 HS6ST1 RPP14 NPBWR2 CACNG3 CDC45 VAMP5 ETV5 RAB11A ADAM10 SYT1 TBXA2R TCF7L2 PSME1

Column: pone.0154096.s004.xls-Table_B-KO_name
Genes (1809): DCP1A CNTNAP2 ITGB2 NUDT5 SLC6A3 NEU1 ELOVL4 XPOT KCNJ1 ALDH9A1 SMC1A NCK1 NAMPT F9 SMPD3 CASP9 RNASEH2C INS PAK5 PIPOX CCNH NUDT9 ST3GAL5 ITGA7 P2RY6 SLIT2 ABCB10 CASP3 KNG1 CACNG3 EIF3C PRPF31 WBP1 RIOK1 C7 PHKG1 ROBO1 RYR1 CYCS PEMT ORC3 TAF8 BCL3 SST RACK1 ANAPC5 SUFU CPE EIF3J EDN3 HNRNPM HDAC6 BAG4 DNAJB1 DGAT1 MTHFD2 HMGB1 WFS1 VAPA YKT6 PIGG NDUFS1 TOLLIP JAK2 HADH H2BC21 ADPGK E2F1 GRIA4 COX6C FN1 ITGB6 U2SURP CSNK1D CALCRL HTR7 GRHPR BMP7 KCNJ3 PTPN5 PAK6 P2RY13 GRIA1 EPRS1 CCNB1 POLH TRPV6 SQSTM1 CACNA2D4 CACNA1D P2RY1 ITPR1 TP73 SEC61A1 IRS1 ST3GAL2 RPRM TBC1D1 ABCA5 PRDM4 DDB2 FLI1 SMAD4 VAV1 GNAQ ATF1 ALG6 LTB4R GAB1 MRAS NEGR1 CHRNA7 NMBR B4GALT1 P2RY14 CACNG6 NPB QDPR HOMER1 CYP2U1 AKT1 EIF4EBP1 CSNK1E TH COMT ACP5 ATR RAP1A ADM FYN MMP2 HRH3 ITGB3 CD7 C9 MEIS1 HGF CACNB1 IL1RAP MED17 RALBP1 PIP5KL1 ABCC10 CAMKK2 MED8 NMB IVNS1ABP FABP2 ARAP1 GRIN2C LAMC1 FJX1 ITGA6 KITLG CH25H GADD45A COX10 ABCC4 PLCG1 ITGAL POLL SOD2 MCL1 PIGN OCLN VTN PERP HACL1 APC CALD1 SLC16A2 RELB NFASC RASD1 PSMA5 ITPR2 THBS1 SIAH1 PROC NOG ALG9 DNAJC10 COX7A1 CDO1 CDC20 VPS4A MPV17L NDUFA11 ABLIM1 IRAK1 GSK3A ADRA2B SPRY4 SRD5A3 TLR1 RIOK2 LAMC3 NEO1 AGAP2 TOB1 AKR1D1 STX1A NDUFS6 GCGR PRKCSH SHANK2 NUP188 MT-CO1 CTSZ TAC1 LSM2 MT-CO3 ARPC5 MEF2B HSD17B8 EIF2S3 UTP18 ITGA3 NUMBL WT1 ARF3 CHST12 PSME4 MECOM ITPR3 SMUG1 ZAP70 UBE4A PIGB COPA NAGLU L3HYPDH ITGA5 VCL LDB1 IHH ACTC1 BDNF B4GALT2 TGFB3 TFE3 PAX6 ELOB MGAT1 IL12A RAPGEF5 PTAFR MED24 ABCG2 RBSN NDUFB10 NTS CACNA1G CACNA2D3 CDC6 DNAJA3 ISY1 ATG5 KCNJ13 CLNS1A DNAJB11 THOP1 NECTIN1 EIF4G1 NSD1 MALT1 SOD1 PTDSS1 GNG5 COLEC12 TBKBP1 NDUFV3 SAP18 SMO PDE4A CD2AP SHC2 ITGA1 PMS2 LIPT1 NMNAT1 CA4 SOST YWHAE EXTL3 VAMP5 ERCC1 CORO1A CCL20 CHRNA10 ARHGAP5 PDE5A RAB7A FMN2 DNM1L MRE11 USE1 COQ2 CANT1 AGTR1 IGF1 IL21R LDLR ARSA CDH4 ITGA4 CDK2 INSR F2 DNAJA1 AURKA ASH1L OXCT1 DCTN2 LYL1 ITPA GRIK2 PRKCQ MOGS MTHFD1 PTGES SRPRA PLOD3 LAMA4 SPRY2 HNRNPU MYO10 BCL10 DNM1 GRIN2B PDK1 MLH3 FZD6 SNRNP70 CWC15 CREB3 TGM2 OXTR MAGI3 PIGY GOT2 CHRM3 EMD HBEGF RAB3D DCP1B RERE MAX CNTN2 NPFFR1 PXN EYA1 AGT TICAM1 DNAL4 DCTN4 CCS EXT1 ECI2 ALG8 XRCC2 NDUFB6 AIRE CPS1 LRRK2 CFB TAF2 PPP2R3A RELA UXS1 BACE1 CHST7 GNG10 HSD17B7 MGAT4C PGAM5 PRDX5 MDM2 NSF GNGT2 RCL1 GAB2 ITGB4 TG MLYCD GPC3 STAT6 ADRA1A ABCG4 NDUFB4 CAPN1 ADCY9 ENPP7 NDUFA9 FOXO1 FANCA HAAO COX8A PTPRM P2RX7 EZH2 CHRNA3 SGPP1 IL12RB2 COX6B1 RRBP1 NKX2-2 POLE4 DDB1 GTPBP4 SLC52A3 BNIP3 GNA13 LAMP3 CACNA2D1 RHEB TAF1 SUOX CHST8 B3GALT1 CASP1 GRID1 CDK6 MCM6 EEF1A1 RAD50 IPMK DIAPH1 MAPK8 FPGS FZD2 ENPP2 TRHR PIN1 TMEM86B DIO1 MGLL MOS CDK7 CTSD AVP SCARB1 LAMC2 FGFR2 GRIN3A PDXP SMG1 FOSB CALCA MLST8 PRDX6 ALG11 GPR35 ASPNAT RANBP1 KSR1 CUL3 SGPP2 GLCE DIS3L FOXO3 DCN NDUFA5 CYP3A4 THOC3 CFL1 PTGER3 USP1 SLC1A5 GLRA1 B3GAT2 CAD SEC13 FGFR4 CCR9 ISL1 HSPBP1 RFC1 ECHS1 LSM7 CFP CST3 MARCKS CCNT1 CACNG5 POP1 BMPR2 FADS2 CLTC SRP19 GHR KCNMB3 PHLPP1 STX18 TGS1 JUP F7 CARD11 APOB PKN1 CISH GCK UFD1 GNPAT CPA1 CDK5R1 DAG1 EIF4E PRLR ALDH7A1 SIX1 ATG3 ELOVL6 RIF1 F10 PTMA DOK1 KCNK5 HERC2 CD4 NPBWR2 PCNA JMJD1C HTR4 PEX19 JAM3 MGAT2 ADCY3 CD200 DCC GUCA1A VIM CDIPT NUP88 NOB1 GNG2 P2RX3 APOA4 ABCA12 ADPRM RAF1 VDAC2 GJD2 LNPEP LIG3 ELOVL7 SCTR AXIN1 POLE CD247 STMN1 SNCAIP ARF6 GGH PEX11A ARNT HSPA4 B3GNT3 CCNG2 RAN PSMA3 ATRIP JUNB CA2 RXFP1 ORAI2 RALGDS PUF60 MMP16 TRAF3 FAAP100 GLI1 ALG2 MDH1 ST8SIA1 NGF HSD3B7 KCNK2 STX17 MGAT5B SKIL CHEK2 PSMF1 NRG2 CDC7 WWC1 DRD2 FUT9 CRYL1 ARAP2 EREG B3GALT2 ITGB8 IRS2 NUP153 SLC6A4 TRIM71 TMLHE MMP14 CD36 LGMN WNT6 ZYX CLCNKB ELK1 UBE2O PSMB1 GLYCTK TAF4 LIMK1 SYT1 AP1S3 PRPF38A ELOVL5 DLG1 AGXT2 P2RX5 SNRPA CRH OPRM1 HCRTR2 NDUFV1 ETHE1 CYP1A1 PAN2 APAF1 KRIT1 COX7B DAPK1 EFTUD2 TF ADGRB1 EIF2AK3 RIPK2 GRIN3B PPIF HES5 KCNMA1 SULT2B1 ENTPD2 TFG RASGRF2 LHB LAMB1 PDE2A CACNA1C INPP4A DOCK2 FABP7 NDUFV2 GNMT UST SDC4 ZMAT3 PLK2 HGSNAT CFH PRCP CRB3 CCL11 NDUFB9 CTSL NTN1 OGT DLX5 AK3 MLX FBXO6 LSM8 PIAS2 RAB11B MAP9 SORT1 NDUFA1 PSD PRPH NDUFC2 MIF IL7R EIF2B3 IDUA RND1 VAMP7 PARD3 LPP TACR1 PMCH ABCA1 RDH5 PCYT1A CTNND1 HTR6 SGCA BMS1 CHST10 KMT5A NANP EDC3 SYF2 ACAA2 AK9 NCSTN GRB2 COXFA4 BNIP1 PSMA1 SCN4B ARF1 CHAD MCAT RAB2A DNAJC3 RAD51 NF2 MGAT3 GIT1 FAAH RICTOR PIGR KCNK10 JUN CHST11 MPZ HPGD TRAM1 ERC1 ROBO2 DHDH RAMP1 B4GALT4 STAM IL1B PSMB7 PLAU ENPP4 PPIE STIM2 ELOVL1 DUOXA2 KMT2E KPNA1 SMAD5 NDUFA12 AQP1 PTGES3 MED30 PTGIR MED1 DPAGT1 EIF5 CCND2 EGR1 BAG1 CHRNA4 KCNJ11 KCNB1 NRCAM UCHL1 GNB3 EIF5B PROM1 LMBRD1 GRIK4 CHRNB3 FDFT1 RENBP BCL6 HRH2 IRF7 NLRX1 NPPC IRAK3 PRKCE PAK2 B4GALNT3 VAMP3 SMC2 GSK3B SV2A A2M NFKBIE DGUOK PAPSS1 ARHGEF11 CHRNB2 CYP11A1 CACNG1 APP BAG2 FOXO4 RDH12 STRADB TSC1 RGS3 PDPK1 SRPK1 SF3B6 PRMT1 HS6ST1 HLCS GZMB CUL5 SGCB DDO P2RY4 ADRA2A PCLO GRIK1 TCF7L2 EDEM2 MSH2 MPHOSPH10 DCTN1 PHOSPHO2 MCOLN1 GATA4 EIF3F MC4R FLNA EGR3 MCM2 RHOA ADORA1 LEMD3 ALK CRHR1 AMPH SSR3 PDE7A PDE6C RASGRP3 ELN ADRA1B CEL SRSF10 PIKFYVE GHRHR PHOSPHO1 CACNB3 PIGS ID4 AGFG1 CAV1 EIF2S2 FOLR1 GEMIN4 FTH1 ZFHX3 BPGM OS9 NDUFA10 NPY2R PIGW NDUFS5 CXXC4 C1QBP SPO11 LHX5 NDUFA3 ARHGAP35 CNOT10 APOE SIN3A SMC4 ITPK1 COQ3 LSG1 IL13RA1 EIF4EBP2 DCK VDAC3 CRYAB ROBO3 F13A1 CDH5 PDE6A FAHD1 CTSO G6PC1 KCNQ3 GNA12 MAPKAPK3 PSMB3 NUP43 GM2A NDUFS4 PLK4 PTH1R PITX2 EIF2S1 PPP5C RAB10 HADHB FGFR1 RELN EIF3G ORC2 ITGA10 CPT2 WASF2 NR1D1 ABCC5 ECI1 IAPP NDST4 ATP2A1 EHD3 ORC5 ORC4 FTCD HSD11B2 URM1 SMARCAD1 AQP3 CHST1 NTSR1 IL10RB EDEM1 GNGT1 AMH COX5A GAS1 CDC45 CYP24A1 DOCK4 SRF ADO PIGT PGM2 ADCY8 IRAK4 PTGER1 ADCY7 NDST1 EIF3H NUDT16 ATF6 LCAT CFI CXCR4 IL6R CCKAR AXIN2 EEF1G MBTPS1 AAAS DHRS3 EXO1 NLK CDC42 MTNR1A MSN C1R HIF1A ESAM CACNG7 EIF2B5 SLK TSPO KPNB1 HERC4 AUH TFDP1 ZIC2 AFF1 RB1 PLCG2 CFD SMPD2 CMPK2 TRH DRD1 CSK VWF HS6ST2 CAPN2 GAA ANGPT2 SRSF2 MSH3 IQGAP1 STX4 IL12B PEX26 PNPLA4 CD8A LAMTOR5 TRPM2 GNS SOCS5 CSNK2B VKORC1 FANCM ABCA3 SRP68 ATP1B1 CBL FUCA1 FAAP24 CIITA CUL2 FST IMP4 NECTIN4 BCAS2 SRD5A1 NAGPA THTPA IL2RG KLF3 TAF3 STX6 CASK ABCB6 GPC1 CNR1 SIKE1 SEC24B FBXW8 TRRAP GNG13 CHST15 NAPEPLD BUB1 TAF6 BDKRB2 F8 GNG12 TNNC2 DSE NOP56 CTSC ROCK1 ASMT RASGRP1 ADCY5 SRD5A2 MYLK CLCN2 ATG12 LPL ANAPC13 POLD3 PYY CCNG1 NAGA SNAP25 NDUFB8 P2RY12 PEX1 COQ6 SEMA3B BAMBI SLC6A1 BRCA1 DNAJB12 HPSE2 SGCD CDH1 CACNA1B ACLY XYLT2 TP53INP1 SSTR2 FGF2 COQ5 CD59 GPX4 CD3E KLF4 LEPR NTNG1 EDN1 KPNA2 FNTB RAB5C SNCA RAB1A MC1R ITGAM EPHX1 GPC4 PAX8 NTN4 PTEN NUP37 SNRPC FANCE HDAC10 RAB27B ABCB1 PSENEN GLI3 PBX1 IL11 CD209 CTNNBL1 PRKDC GNAL TSHB GPHN TOMM40 TAPBP TGFBR2 ADCY6 SLIT3 ALG14 PLA2G15 CHSY1 COX5B PBX3 MUC2 SCN1B DDC PSMB5 ABCC2 LSM5 SFRP2 PRKD1 PCGF3 HRAS VASP HCK SND1 CTSA PARN IL1R2 MCHR2 WASF1 DNAJA2 HS6ST3 SSTR5 VIP PAK4 ITGAX PSMA7 CAV3 GNG4 ID3 BAIAP3 VHL ADORA2B RASAL1 ELOC TGFB2 PDHX ALG10 DGAT2 CNGA3 CYP46A1 STAT5B MYD88 SFRP1 FADD RASSF1 CHST6 LMO2 CLN5 APOA1 C8G NUDT19 LAP3 SLC17A5 IGFBP3 LLGL1 ASAH1 ACOX1 CACNA2D2 MTNR1B MMACHC HPN NEDD4L NIT2 TRPV4 MAPKAPK2 RILP ITGB1 MAN2B2 MYL7 U2AF2 ALS2 PDCD4 EIF6 CREB1 SOX17 TBX3 NTF3 LIX1L TRPC1 NPC1 EIF3D OPRL1 ADRA1D TOP3A DNAL1 GNB1 HERC1 NAGS KCND2 OPRK1 MTOR ARHGEF26 CNTFR PIGO RHOG STAT4 GPER1 EDNRA MEF2A TPM4 TYK2 MAGOH MLF1 SETDB1 SRP72 DAB2 PSMB6 ATG7 LMNA RETSAT MEP1B GNB4 ITGA9 REST RANGAP1 EDAR DVL1 EPOR NFKBIA PGAP1 ABCA4 ABCB7 MYL2 SFRP5 MGRN1 DNAI2 SSR1 PRKCH PLOD2 POLD1 SDC2 GPD1 RAMP3 RRM1 UGCG CAMK2B FGD1 HSPB1 PECR DNAI1 CNGA1 CHERP AQR VEGFA CDK5 NRG3 MUTYH BLNK RAB11A NDUFS8 ABAT DEGS1 MDH2 ECH1 RBL1 HDAC9 CLEC4E VTI1B ADAM10 RALB STAT1 LAMB2 CTSF CD2 CACNA1H DMGDH CKS1B HYKK LHCGR KCNQ5 AMOT HYOU1 CACNA1A GAMT ABCC12 GRIN1 LSM4 RPE65 PRCC GRIK5 RNPS1 MYL6 PPP1R3A DNAJC5 GRM5 PTGFR POLK PSME2 GRIA2 PNN OPRD1 HNRNPK FCER1G SEC63 NDUFB11 DSC2 GBGT1 DNMT3B CACNA1I SPI1 DPP4 ADCY2 XPC MME SELP HOGA1 EDC4 SNAP23 GNG8 TCN2 SPINT1 ADCY1 CTSB CAV2 UBE3C PDE6D ZDHHC14 NPFF TFAP4 GEMIN5 CDK4 CALR EEA1 PRF1 HBS1L NPAS2 LRP2 VAMP2 SH3BP2 JAK1 NGFR SHC3 CTNS CBR1 HNMT PSMA6 NMD3 DCTPP1 SGK3 TRPV1 DMBT1 CD34 EDEM3 HTR2A CREM AGRN NPY CFTR CHRNA2 AGK UBE2Q1 LPGAT1 SLU7 AP2M1 DNMBP IGF2R GHSR PRKCD LEF1 GPR37 ARAP3 CROT EIF2B2 ETV5 CEBPB NCAM1 GLI2 XPO5 NOP58 CHAT ATG16L1 IRF5 LYN RASA3 ITGB5 ANPEP EIF4B E2F3 RAD54B TACR2 ADRB2 NUDT2 DCP2 NTNG2 SCN5A CHRNA1 MYL4 MBOAT7 WEE1 BLVRB NDUFA7 CNGB1 FANCB BAX F5 FABP6 LCP2 HCN4 BUB3 XRCC1 RNGTT ATP2A2 FOS CNTN1 STS CACNB4 ARHGEF1 CCR4 H6PD GRIA3 MBD4 B3GAT1 EXT2 CTSS SLC45A3 EHD2 IL15 LIPA ABCB11 XBP1 MED27 NEIL3 NPFFR2 OTX1 RPP25 GSN DNA2 NEUROG3 ALCAM RALA BIRC5 ERN1 PDGFB CACNG8 NAE1 PIGM RANBP3 NFKBIZ TIGAR RPA3 DCTN6 CNGA2 TNNT2 TWIST1 ILK KCNJ5 NF1 ST3GAL1 C3 UTP15 TRPC6 ENPP6 GALC CACNG2 PDSS2 ABL1 STK36 B4GALT3 GNRHR L1CAM FRS2 PDE6B GLRB SPHK1 HS2ST1 PTDSS2 DERL1 PAIP1 HADHA CTSK SSR2 GRID2 AP2S1 PLOD1 KLF2 PHF5A CHPF RDX PER1 CD44 FSHR SLC26A6 RYR2 DMD PEX10 PSMA2 ARHGAP10 B2M DIO3 AP1G1 NDUFA2 GNPTAB HS3ST1 SGK1 NDUFB7 NECTIN3 RAB9B DHCR24 RGL2 IDS SLC35A2 DPYD CYBRD1 IFNAR2 FPGT CGN RASAL2 TBXA2R CXCL9 NPY4R EDA SCRIB STAT3 U2AF1 TAF12 B3GNT5 DNMT3A MPO KIF23 EIF3B IL11RA RDH10 FOSL2 TGFA SLC7A7 EI24 ABI2 SEMA3F CAMK1 UBE3B GABRP SHISA5 GRIN2D CANX TACR3 RNF5 B4GALT5 EBP GBF1 B3GAT3 KCNN3 LHPP PLAT SGCG MTM1 REL PSMB2 VCAM1 B4GALNT4 PKIA CEPT1 AP1B1 LIFR SOX2 COX15 HCN2 GCLM ARPC2 PIAS1 NDUFC1 BET1 ITGA8 NECTIN2 EHHADH KMT2C HHIP DSG2 PLA1A CNDP1 GLA GUCY2C KLC1 DRD5 ACSF3 RAD52 EPS15 TRPM4 PSMB4 ROCK2 NOS1 ABL2 GNAS GRIN2A GALR2 DECR2 MASP1 RYR3 PLN FUT8 STX5 IL5RA TIAM1 TUBB NDUFA8 TTN DIAPH2 EEF1D REV1 DPM3 SSTR1 XRCC4 SPR BRD2 KCNJ4 PTGES2 IL2RB XDH AVPR1A ARNT2 MEF2C MED13 TRADD CCNE1 KCNN2 ACACA PDGFA TRPM5 FBXO4 UAP1 GZMA PTCH1 NFKB2 DNASE2 HRH1 ITGA2 RAB23 TAS1R3 HSD17B1 EZR EDNRB SP1 CCN2 ACHE APLNR KCNJ8 DSP EPO IRF8 STX16 RAB3A HLF MMUT DAXX CASP6 FUT4 PDGFRA FAT4 PTPRN ZMPSTE24 ORAI1 ALG13 KCNQ2 SLC37A4 KL SSR4 FCSK THOC6 PIM1 VIPR1 TTF1 ID1 MCM3 CACNA1E GP1BB SLC16A10 ACTA2 RIN1 SLIT1 VIPR2 RAB5A NDUFS2 HDAC7 STIM1 ACVR2B CHRM5 CHST2 MTHFD1L GNG7 MYL9 IL17RA PRODH TLR3 GYS1 SHH WAS RFX5 ADRA2C AP4B1 GRM4 ADRB1 LIG1 JAM2 KCNJ15 GALR1 CACNB2 PDE6G GGCT GRIK3 ACADL SIX4 GAL3ST1 GGPS1 WNT11 IGF1R C5AR1 ALOX5 FBXL3 MITF JUND IL13RA2 HMGCR SNAP29 UTS2R RAB13 PRDX1 CDC25B AFMID PTGER4 ETV1 PIGF PSTPIP1 FRMD6 KCNJ6 YES1 MYC PTTG1 HDAC3 STX7 TCF7L1 DCXR NDUFAB1 CTRL EIF3A TAF13 TEC POLM E2F2 THOC7 GRM1 RGS14 GNAZ MNAT1 RAC1 GNB5 PLK1 PAICS SRSF7 GALNS PON1 CACNA1F FZD3 SCLY SPCS1 IL1R1 SNRPA1 NRP1 UTP6 MINPP1 CACNG4 CYP27B1 CEBPA CES2 THOC1 SELENOI CHST14 COX7C NDUFS3 ACOD1 TPM3 ITGAV EIF4EBP3 GATM VAMP8 ANGPT1 CALCR LSM6 HS3ST2 KMT2A EGR2 POLA2 SYMPK EIF3I KSR2 ITGA11 PSMA4 RET HES1 TYRP1 KCNJ10 FANCG BAD NRF1 WNT2 HSD17B3 KCNJ12 ABCC3 ALG1 WASF3 COX6A1
